Paper: PMC6329865
Gene lists read by software from the paper's tables and supplementary files (Rummagene). Names were converted to human gene symbols, whatever the organism studied; row order is not kept.

Column: jcav10p0051.nxml--Gene_name
Caption: each gene. The results showed that a high expression of IL6 (HR=2.5, 95% CI: **1**)  Prognostic value of the ten hub genes in the female lung cancer patients who never smokedIL6GNG11CXCR2LRRK2CDH5FPR2PPBPCAV1HBA1SELE
Genes (10): CAV1, CDH5, CXCR2, FPR2, GNG11, HBA1, IL6, LRRK2, PPBP, SELE
